Paper: PMC7860011
Gene lists read by software from the paper's tables and supplementary files (Rummagene). Names were converted to human gene symbols, whatever the organism studied; row order is not kept.

Column: 13148_2021_1010_MOESM12_ESM.xlsx-SD_to_FP-gene
Caption: and those with stable disease (SD) at an FDR threshold of 0.1. Additional file **12**  Additional file 12: Table S3. Detailed description of the 25 most differentially methylated CpG sites at FDR < 0.1
Genes (16): CLPB, CRLF1, HIVEP3, IFT172, INA, KCTD1, KRR1, M1AP, MAP3K7CL, METTL16, MSI2, MXI1, PSEN1, SCML4, SCNN1A, ZFHX3

Column: 13148_2021_1010_MOESM6_ESM.xlsx-Bumphunter_SD_FP-relevant_genes
Caption: Table 1 lists the exact localization and the functional annotation of the **6**  Additional file 6: Table S2. Detailed description of the 40 most differentially methylated regions (DMR)
Genes (24): ACAP1, ACY3, ARHGEF10, BHMT, COL18A1, CYP2E1, DPP6, FAM222B, FIGNL1, HAPLN4, IHO1, KDM2B, KRT20, MAEA, MPIG6B, MSX1, MTNR1B, PEX10, PF4, PSKH2, RNF39, RUNX1, SMG6, ZNF577
